Paper: PMC11222399
Gene lists read by software from the paper's tables and supplementary files (Rummagene). Names were converted to human gene symbols, whatever the organism studied; row order is not kept.

Column: Table_1.docx-0-Supplementary_Table_1_Targets_used_for_in_vivo_RT-PCR_1
Genes (29): STING1, ISG15, SFTPD, BST2, SERPINE1, MAVS, MX2, IFITM3, TANK, STAT1, GPR146, ACE2, JAK1, STAT2, TNF, GAPDH, IFIH1, IFITM1, TRIM56, IL6, ISG20, TBK1, TBX21, IFIT1, CRP, DDX25, IRF3, IRF1, IRF9

Column: Table_1.docx-1-Supplementary_Table_2_Primers_used_for_in_vitro_RT-PCR
Genes (22): IFNB1, IFIT1, ISG15, IFNG, RIGI, IFITM3, TGFB2, OAS1, TMPRSS2, TBK1, STAT2, NOD2, OAS3, IFIH1, CXCL10, LY6E, GAPDH, BST2, BMP4, TGFB1, CCN2, MX2
